Paper: PMC10020163
Source: Rummagene, which extracts columns of genes from supplementary tables. Genes are given as human symbols even where the study used another organism, and not in the table's order.

Column: 41467_2023_37209_MOESM3_ESM.xlsx-NAS-Supplementary_Data_1; 41467_2023_37209_MOESM3_ESM.xlsx-NAS-Supplementary_Data_2; 41467_2023_37209_MOESM3_ESM.xlsx-NASH_CRN-Supplementary_Data_4; 41467_2023_37209_MOESM3_ESM.xlsx-NASH_CRN-Supplementary_Data_5; 41467_2023_37209_MOESM3_ESM.xlsx-Fibrosis-Supplementary_Data_7; and 2 more
Caption: The final disease phenotype we assessed was steatohepatitis (NASH), categorized as 0, **1**  Supplementary Data 1-22
Genes (253): ABCA1, ABCA4, ABCB1, ABCB11, ABCB4, ABCB6, ABCB7, ABCB8, ABCC1, ABCC10, ABCC11, ABCC2, ABCC3, ABCC4, ABCC5, ABCC6, ABCC9, ABCG1, ABCG2, ADH1A, ADH1B, ADH1C, ADH4, ADH5, ADH6, ADH7, ADHFE1, AHR, ALDH1A1, ALDH1A2, ALDH1A3, ALDH1B1, ALDH2, ALDH3A1, ALDH3A2, ALDH3B1, ALDH4A1, ALDH5A1, ALDH6A1, ALDH7A1, ALDH8A1, ALDH9A1, AOX1, ARNT, ARSA, ATP7A, ATP7B, CAT, CBR1, CBR3, CDA, CES1, CES2, CFTR, CHST1, CHST10, CHST11, CHST12, CHST13, CHST2, CHST3, CHST4, CHST7, CHST8, CHST9, CYB5R3, CYP11A1, CYP17A1, CYP1A1, CYP1A2, CYP1B1, CYP20A1, CYP21A2, CYP26A1, CYP27A1, CYP27B1, CYP2A13, CYP2A6, CYP2A7, CYP2B6, CYP2C18, CYP2C19, CYP2C8, CYP2C9, CYP2D6, CYP2E1, CYP2J2, CYP2R1, CYP2S1, CYP39A1, CYP3A4, CYP3A43, CYP3A5, CYP3A7, CYP46A1, CYP4A11, CYP4F11, CYP4F12, CYP4F2, CYP4F3, CYP51A1, CYP7A1, CYP7B1, CYP8B1, DDO, DHRS1, DHRS12, DHRS13, DHRS2, DHRS3, DHRS4, DHRS4L2, DHRS7, DHRS7B, DHRS9, DHRSX, DPYD, EPHX1, EPHX2, FMO1, FMO2, FMO3, FMO4, FMO5, GPX1, GPX2, GPX3, GPX4, GPX7, GSR, GSS, GSTA1, GSTA2, GSTA4, GSTA5, GSTCD, GSTK1, GSTM1, GSTM2, GSTM3, GSTM4, GSTM5, GSTO1, GSTO2, GSTP1, GSTT1, GSTT2, GSTZ1, HAGH, HNF4A, HNMT, HSD11B1, HSD17B11, HSD17B14, IAPP, KCNJ11, MAT1A, METAP1, MGST1, MGST2, MGST3, MPO, NAT1, NAT2, NNMT, NOS1, NOS3, NR1I2, NR1I3, PDE3A, PDE3B, PLGLB1, PNMT, PON1, PON2, PON3, POR, PPARA, PPARD, PPARG, RXRA, SERPINA7, SLC10A1, SLC13A2, SLC13A3, SLC15A1, SLC15A2, SLC16A1, SLC19A1, SLC22A1, SLC22A10, SLC22A11, SLC22A12, SLC22A15, SLC22A17, SLC22A2, SLC22A3, SLC22A4, SLC22A5, SLC22A7, SLC22A9, SLC27A1, SLC28A1, SLC28A2, SLC28A3, SLC29A1, SLC29A2, SLC2A4, SLC5A6, SLC67A1, SLC6A6, SLC7A5, SLC7A7, SLC7A8, SLCO1A2, SLCO1B1, SLCO1B3, SLCO2A1, SLCO2B1, SLCO3A1, SLCO4C1, SOD1, SOD2, SOD3, SULF1, SULT1A1, SULT1A2, SULT1A3, SULT1B1, SULT1C2, SULT1E1, SULT2A1, TAP1, TAP2, TPMT, UGT1A1, UGT1A10, UGT1A3, UGT1A4, UGT1A5, UGT1A6, UGT1A7, UGT1A8, UGT1A9, UGT2A1, UGT2B10, UGT2B11, UGT2B15, UGT2B17, UGT2B28, UGT2B4, UGT2B7, XDH

Column: 41467_2023_37209_MOESM3_ESM.xlsx-T-tests-Supplementary_Data_10
Caption: The final disease phenotype we assessed was steatohepatitis (NASH), categorized as 0, **1**  Supplementary Data 1-22
Genes (23): ABCB1, ABCB4, ABCB8, ALDH1B1, ALDH3A1, ALDH6A1, CHST9, CYP27B1, CYP2C19, CYP2C8, DHRS7, DHRS7B, FMO1, GPX2, GPX7, GSR, GSS, GSTT1, GSTZ1, MAT1A, PON3, SLC22A12, SLCO3A1

Column: 41467_2023_37209_MOESM3_ESM.xlsx-BH_common_results-Supplementary_Data_11; 41467_2023_Article_37209.nxml--Gene
Caption: The final disease phenotype we assessed was steatohepatitis (NASH), categorized as 0, **1**  Supplementary Data 1-22
Genes (17): ABCB4, ABCC3, ABCC4, ABCC5, ALDH1B1, ALDH3A1, ALDH6A1, AOX1, CHST11, CHST9, CYP2C19, DHRS7B, GSR, GSS, MAT1A, PON3, SLCO3A1
